Paper: PMC8011804
Gene lists read by software from the paper's tables and supplementary files (Rummagene). Names were converted to human gene symbols, whatever the organism studied; row order is not kept.

Column: pgen.1009443.s029.xlsx-Sheet1-Nearest_Gene
Caption: **S5 Table**  Differentially methylated sites associated with BMI demonstrating characteristic variation of a single blood cell type.(XLSX)  Click here for additional data file
Genes (27): GPR15LG DEDD2 MYO5C EXOC2 WRAP73 CLUH LBH SDF4 GPR68 CHD3 MYO9B DRAM1 CIROZ CLMP KIAA0319L STING1 ZNF48 RHBDF2 P4HB ZZEF1 ANXA1 VPS25 ANKRD11 MAN2A2 CDC42EP3 DUS2 LPIN1

Column: pgen.1009443.s031.xlsx-Sheet1-Gene
Caption: **S7 Table**  Differentially methylated sites associated with traits in the online EWAS catalogue demonstrating characteristic variation of a single blood cell type.(XLSX)  Click here for additional data file
Genes (1338): STING1 MRM3 MCM2 SERPINF2 IL16 L3MBTL2 PIK3AP1 ARHGAP27 SALL3 ETS1 HIVEP3 ARHGAP26 MAPT HOMER1 TRIM69 HDAC4 DAGLB HIVEP2 SPIRE1 ABCF1 CD68 NTRK3 H2BC11 LRP8 ZIC5 KCNJ5 FBLN2 ALDH1A2 TRABD PLXNB2 ZNF177 IL6R CD36 NMU CAPN14 ZBTB25 GRN NRXN2 DENND1B ZC3H12A MYO9B DEDD2 LEPROTL1 FOXN3 VSNL1 RREB1 RNH1 SRSF4 TGIF1 FGR EBF1 ZBTB2 SPN CXCR1 ACP3 DNAH9 NALF1 WDR45B HOXB2 NRROS EBPL SDCBP2 ITGB3 GATA3 PPP1R18 SPARCL1 TIRAP BCL2L12 IKBKB SEC14L1 TAF4 EIF4G3 IRAK2 ALDH2 CNTNAP5 ZFAND3 MPZL1 AGAP1 LST1 ZFP36L1 GRM2 ARIH2 FAM107B PLD4 SOX1 CYB5R2 VOPP1 INKA2 CXXC5 UBASH3B ADORA2A NOP10 CBL FN1 PRDM2 MYO10 CD28 ARHGEF10 MYL12A NEDD4L CUTA ST8SIA3 ST6GALNAC4 ADSL RARG SNCA HTT GATA4 RPS11 CTNND2 ZFYVE28 CENPF BNC1 RASSF5 BAHCC1 RIN1 KIF1C SLC1A5 CABCOCO1 KIAA0930 ANXA1 TOLLIP PRDM16 TMEM108 NOTCH1 UNC119 ID3 STIM1 DNASE1L3 ATP10A PHF19 TRPM2 ST6GAL1 CACHD1 AHI1 ZNRF1 TESC ZHX2 FGD3 ARHGEF4 CDS2 FXYD5 ZFP36 RNASEH2B C12orf71 SIT1 MAP3K8 LRRC2 SPART DNAJB2 NID1 TTLL10 RHBDF2 PCSK9 PTPRJ GLB1 BCL11B MYO3B KLHL36 NOTCH3 EPHA2 GREM1 CHST8 FBLN5 TUBGCP2 DBX2 RPS6KA2 MYH10 GSTP1 PFKFB2 MLPH ANGPTL4 LYN ZNF516 MTG2 KCNJ1 CTNND1 SLC9A9 NOP14 PPP1R9B ABCC4 MLXIPL SARAF PAQR4 VARS1 TXK TMEM154 FIBCD1 RCBTB2 PRKCD P2RX1 BACH2 SEMA4B GGT1 HOXD10 ELANE DAG1 NKX2-1 SOCS1 FLCN EPB41L3 HSD17B2 PPP1R15A EDN1 CD72 SPAG4 CHD9 DPP10 KDR GFI1 PLPP3 TCEANC2 ZGLP1 TAMALIN LGMN CRYL1 MAFG NOL4L PUS10 NME5 CSF1R SIX6 FBXO39 TMEM216 SORBS2 CTLA4 CD200R1 CPZ TFAP2A SPIB ACTN4 WDFY1 DDX39A RERE ZBTB16 TNS3 CLDN1 ASAP1 HLA-DMB PTGFRN ZFPM2 NETO1 AKAP13 ZNF704 ATP8B3 ABCA12 TRMT10C PAQR9 C1QTNF7 RAB37 SFT2D3 BCDIN3D NCOA2 HOXB8 TGM5 GPC6 CCL18 CLDND2 MAN1C1 NKX6-1 HDAC9 TMEM25 RELN TTC39C KLHL5 CDKN1A GRID2IP ELOVL6 KBTBD8 PLEC LARP4 SYTL2 PSME1 DOK3 HHEX NDST4 IQSEC1 H6PD LY9 DUSP16 AJAP1 CCDC85C TRIM2 KCNIP4 TRIM39 TTLL4 STK24 ETV6 SFMBT2 ANKRD33B NKX6-2 FBXL18 SLC9A1 CMPK2 SAMD4A BRCA2 CHD7 UNC5C LIME1 ADPRH CYTIP CAMK2D CEP170B EEIG2 PXK RCSD1 EPB41 SLC2A9 KRT7 INTS14 LMNA DRC10 SLITRK3 CDC14A DGKD ANGPT1 RTP5 CEBPE PPP6C TOM1 FAAP20 PRKAR1B TTC38 IFI30 COTL1 PLXDC2 FES MAPK10 HLA-B GLT8D2 EXTL3 ZNF48 ME3 SLFN12L TMEM51 SLC25A25 CLMP IVNS1ABP RAB32 FBLN7 MSX1 TMEM65 EHF ITGAL HECTD1 TPM1 CHD3 RAN DPP6 MAEA LIMK2 TBC1D10A PAX6 UCP1 PARVG IL10RA NOS1 ZFPM1 GALNT1 MAD1L1 TNNI2 TLR6 CYRIA VAC14 THEMIS PAOX EXOC4 RUNX3 LRRC32 IFFO1 VSTM2A DTX1 PIP4K2A ZNF768 DPYSL4 BTBD7 BCL9 LRRC14B TRPS1 WNT9A TIMP2 ANKRD11 PRKCZ CD5L SMAD2 AKAP5 DHRS9 IDH2 LARS2 NFE2 DOK1 PRDM5 HERC3 HLX CCL16 CHFR IFIT3 TBC1D5 AKT1 ITGB2 ZAP70 NCMAP NMT2 MTSS1 ASXL3 TK1 NAV2 ADHFE1 CCDC57 CHSY1 TREX1 ENTPD4 MINDY1 SSH2 LFNG UBA7 HCAR3 SIL1 FOXJ1 TKT ARID5B IFT140 PTPRA PRLHR AIM2 FASLG FAN1 CCDC126 RRBP1 SLC6A6 TRAF1 CDH7 ZNF217 NDRG1 LAMA1 RBM47 PDIA4 ZBTB1 FARS2 PEX10 LRFN5 FFAR4 SGTA ZNF500 SMAD7 SLFN5 DAB2IP CTDSP2 SNTB1 ABI3 KCNT1 IL12RB2 AFG2A RBM38 CLMN ST8SIA2 RNF150 LZTS2 E2F7 MTERF4 SIK3 DDX6 ELMO1 STK17A CDKAL1 ZDHHC7 FKBP8 GPR149 ASB10 SPATA31H1 ACKR3 ALAS1 MAP3K20 OSBPL5 PALD1 LTBP1 ZNF214 CRY1 STK32A NRIP1 LRRC4C ANKRD44 GFRA4 AGO2 INPP5A PTPRN2 SCIMP RCOR3 PLEKHF1 TBCD BCAR3 LEPR TMEM127 ARHGAP22 LRP5 CTNNB1 VGLL4 C10orf90 ARRDC1 PARP1 SLC43A2 SYPL2 CREBBP RAD51B DPEP2 ANP32A KLHL30 CARD10 CFAP36 CSK NLRP3 NIN ADGRG5 MCL1 AZIN1 CD248 BAIAP2 CES1 CRIP1 PTK6 FYN SLC36A3 FOXO1 PRDM14 RAB40C SLC8A1 EVL SERTAD2 CMTM7 MAPK3 MGRN1 PCLO DDR1 STIM2 LYSET SPEF1 FSTL1 PIK3CD FBP1 PTPRT CERS4 LCP1 EPSTI1 ARID5A MGLL IQGAP3 TRH SH3TC1 TLE3 PDGFC HYDIN ADAMTS16 FLT1 GRK5 TACC1 IL17RE MXI1 PAQR7 COPS2 AHRR CHRNG S100A9 BHLHE41 AXIN2 ARHGAP15 SORCS1 NR2F2 TBX4 SCGB3A1 MAP3K5 PXN CA10 ITIH1 CLEC2L KLRD1 HK2 TRAF3IP2 CRISPLD2 OTUD7A PSMB8 DMRTA2 CD300LB CPXM2 XYLT1 PECAM1 UPP1 INPP4A UBE2G1 MGP CPT1A RPAP3 CARMIL1 QTGAL PGAP1 KCNK1 PABPC4 PITPNM1 SLAMF7 MCTP2 LCN6 ZNF841 SINHCAF LRRC8D OTX2 PPCDC CDH11 SNX29 CLIP1 CX3CL1 BARHL2 GPR68 ABCG1 EHMT1 EDARADD RB1CC1 CXCR5 SALL1 NHERF1 KHDRBS2 ESRRG P4HB MAPK1 HLA-E NEK8 SLC7A14 ATXN7L1 MED1 PLXND1 CMIP DAPP1 HNRNPF GRAMD2B CNOT12 COASY DOK6 MAP2K3 STK39 RUNX2 NUP210 ATP8B2 CARD11 JAML NPTX2 KDM2B REM2 RPS6KB2 DDIT4L CIROZ FOXG1 TAFA4 RASA3 FBXL14 SH3BP4 KCTD10 PRKCA ARRDC2 ECE1 ZBTB48 FOXP1 FBLL1 DMBT1 PAG1 FCER1G EDNRB ZNF292 MSLN LRRFIP1 KCTD1 RBMS1 PODN STAT3 MCOLN2 NTAN1 RADIL KLHL8 SLC16A14 QTMAN SLC25A33 GBX2 FERMT2 REV1 OXNAD1 LGALS12 WDR7 TM9SF3 PDCD1 GRIN1 TSLP RAB3D EPHA6 BRD2 NPY1R SYNPO2L ZSCAN5B HHIPL1 MAP3K6 AGO1 DOCK10 BMP7 TFEB IER5 PPP2R5C RGS10 PHOX2B MEIS2 SEL1L3 CDK2AP1 KSR1 ITPR1 ZNF578 PRRC2C INPP5D SLC20A2 PAX7 U2AF1 CORO1A VPS13D POLR2C DAP ZNF606 LOX KIRREL1 NFATC1 LRRK2 DCAF5 CACNA2D4 SH3RF2 SMARCA4 TGFBI KLF7 EN1 MOB3A INAVA IRX4 TRAPPC9 OLIG2 DQX1 ZNF471 PDGFD ATP6V1B2 USP34 CEMP1 ABLIM2 CHLSN CLVS2 BAIAP3 GRK2 HOXA9 DIABLO NCOR2 HOXD12 GALNT17 SRGAP3 SLC9D1 CSMD1 DST NGF LMO2 HEXD MIA2 HOXD3 DACT2 FXYD2 BEND4 HIPK2 ADAM30 TSGA10IP CAPN2 IL21R CHI3L2 OSR2 OR11G2 BZW2 BICD2 SLC6A11 ZC3H3 DSC3 QPRT CCNY CHST11 NCAPG2 ATP11A GPR15LG KLB CYTH1 UNC79 CCR9 GDF6 RGS14 ERI3 CYYR1 MTNR1A TPD52L2 DAAM1 SLC49A4 IL21 EHD1 ABLIM1 XPO1 IL1R1 UCP2 RHBDL3 HPSE2 LDB3 CS PDE4B BIK LDB2 HLA-DPB1 PRDM8 ZNF598 PHACTR2 SLC24A4 COG3 MACF1 SIGLEC15 SPI1 FDFT1 CCDC9B SGMS2 PSAP SMG6 SPIDR LOC728743 IL31RA NEFM FAR2 CELF1 SP1 LUZP2 PLCXD2 MGAT4A TNFRSF8 ANO8 RILPL1 METRN CSF3R TFF1 CCND3 ZIC4 LPCAT1 RAX ACSF3 UBTF TRPC4 TOR1AIP1 SPAG6 PRKRIP1 FLOT1 GPR139 STOML1 MBNL1 NELL2 ERBB3 RASA1 IPCEF1 CBX4 SYNCRIP SH2B3 CD1D DIAPH1 ZNF609 SP7 NTMT1 CUX2 RAPGEF1 MAP1S PRKCH ZFP28 CLNK ITPKB ETFB MLXIP SOCS2 DBX1 WDSUB1 TRIQK CTPS1 FHOD1 MYT1L MLC1 SERPINB1 NOD1 MGST2 ANTXR2 LPP DNMT3B NAPEPLD SCARF1 PDE7B SMARCC1 ATF7 CD34 ELF5 SMIM14 NKX2-2 HCAR1 GALNT2 ADGRL4 MAN2A2 PRPF8 LTBP3 SMAP1 FOXB1 TP53BP2 CD53 PRKCG C15orf61 TYROBP NT5C2 PYM1 SKIDA1 SLC2A6 B2M NCF2 OPRK1 DCP2 STEAP2 TSHR FAM47E TMEM94 ARID3A ALDOC NTM GMEB2 DOCK1 APOL3 PLIN3 SDF4 AGBL4 MEGF6 TIAM2 CMBL PITPNC1 FRMD4B SYNGAP1 SLC1A2 PIGV TUBB DPYSL2 MAP4K4 CD83 TENT4A SPATC1 KCNC3 CDC42BPB CD22 SWAP70 CFAP45 CUEDC1 BEST1 VPS25 CREM GP9 GLRB LDLRAD4 NAGLU ST6GALNAC6 RUBCN TGFBR1 BDH1 SATB1 HLA-DPA1 CXCR4 LAMC3 SELPLG GRHL2 UBA3 CASP10 FOXK2 SCTR RNF157 SDK1 RFX8 ADAP1 TATDN2 KATNAL1 FNDC3B CYB561A3 ARHGAP24 SENP1 TMEM64 AVPI1 PLCB1 SLAIN1 NXN CEACAM1 HEPACAM2 CAMP B3GNT7 ANK1 NOSIP HIC1 ZNF853 PIEZO1 HEXIM2 SLC10A6 EVC2 ARL3 TTC7B WRAP73 MPP7 TENM4 ATXN1 TMEM278 SPOCK2 MMP11 ASCC1 ZC3H18 LMF1 ADCY7 RIPOR2 RPTOR TMEM131L SGK1 ANAPC5 EIF4E AHNAK HIP1R DYNLRB2 BMPR2 EEIG1 TMPRSS6 GABBR1 CRADD SST ANKS1A CHODL THADA SLC6A3 LAMA3 LTBP4 MYLK TARM1 SLC6A15 WDFY4 CAB39L SH3RF3 ICAM3 CD247 BFSP1 GLB1L2 PLEK PPM1F VIPR2 ENTPD1 DYSF MRS2 NFKBIZ TEKT3 EMC1 ANXA4 DNMT3A MAML2 CEACAM21 PRICKLE2 MED12L PHACTR4 KAZALD1 ITM2C UXS1 MEOX2 TTLL5 NAA15 DENND3 ADGRA1 CTSB OSM RFX2 TP63 GALNS SOX5 RIN2 FYTTD1 ZMIZ1 UBALD1 MPG NKG7 RNASE6 TXNIP ELOF1 NFIX C1orf174 AMPH ATP6V1C2 AGAP3 TRIO TRERF1 ZFR2 CCR6 TRIT1 CBFA2T3 ARRB2 RAP1GAP2 CTSZ HHLA2 ABTB1 WNT10A MTA3 COL11A2 SUOX MBP MAPKAPK2 PRF1 TRRAP QDPR NHSL1 TAP1 DTHD1 RARA RNF167 SMAD3 CAP2 ACYP2 HMX3 SKI COPRS TNIP3 TESMIN EDIL3 SYK SEMA7A LRAT APPL1 CILK1 ACACA SLC15A4 COL23A1 ADGRE3 PDIA3 SLC6A7 SLC17A9 TECR LYSMD2 ZNF74 PRKCSH PMEPA1 KCNN3 TCERG1L RAVER1 MAX MTHFD2 FBXO31 GSN DENND4B ADAM19 TRIM5 PTPRG SLC36A1 SYNJ2 IQGAP2 OTX1 FUT2 LMTK2 ATOH8 H2AZ2 SPG11 ACVR1 ARHGAP9 GIMAP8 ATXN7 TNRC18 MEIOB NLRC3 AVIL FCRLA SAMD3 WHRN NOTCH4 DTNB CSNK1D LMO4 TTC28 TFR2 ALOX5 UNC5D ZNF121 SIRPB1 VPS54 TET2 ADCY9 CACNA1C SPARC ATP6V1E2 XXYLT1 JARID2 PLEKHM2 UVRAG GABRD CDH13 IFITM1 HNRNPA2B1 RNF138 ABTB2 STK38L ZNF785 MNT LMNTD1 DLG2 SCNN1A RNF166 RNF216 NMUR1 LITAF GFRA1 PCDH17 FOXE3 IGSF8 NELFB BCL11A CDKN2C NCKAP1L LYRM9 MIPOL1 XAF1 MINDY4 GAB1 PRKD1 SCARB1 RASGRF2 TSBP1 ZNF124 DAZAP2 DLG4 CACUL1 TNNT3 IL10RB CSGALNACT1 FRYL PRKG2 ZBTB18 PDE6A DNMBP PIP5K1A EDNRA NDE1 IRAG1 HECA EXOC3 BMF ZNF385A ERICH1 NOL4 RAB43 NSD3 PRKCE SLX4 SPTBN1 IL18RAP MCU ELAVL4 HPS3 HFE MXD3 AAK1 BRF1 PFKP DGKA ZDHHC14 GNA13 ADRB1 ZBTB32 RTEL1 TRIP4 ACSL6 TSPAN1 IRF5 VPS37B LTA WDR82 SLC22A17 AMPD3 ELL2 VAV3 IL19 RCAN3 CDYL HLA-DMA CYGB SMIM11 HDLBP LBH SKIL CTBP1 LAX1 RNF175 IRF8 ZNF26 CD80 CCDC106 PRRC1 ATP6V1C1 JADE2 GRB7 PSEN2 DAZAP1 ABCC1 B3GALT4 ACTB GNG7 RUBCNL TRAF5 TRIM27 ADAMTS9 SLC11A1 TNFRSF10D HOXB7 IFNG TSHZ3 CDK6 PDZRN3 CD74 BSX RIN3 FCGRT ARL15 LAT LCP2 FOXI2 RPS6KA1 GNG4 FLRT2 ZMYM4 ARHGEF3 TPSAB1 SNX16 EXOC2 MFSD6 ITGAM ANXA2 KIAA0319L PLEKHG7 CCSER2 PRX MYO5C LGALS4 RPH3AL IL7R

Column: pgen.1009443.s030.xlsx-Sheet1-Gene_Symbol
Caption: **S6 Table**  Differentially methylated sites associated with tobacco smokingI demonstrating characteristic variation of a single blood cell type.(XLSX)  Click here for additional data file
Genes (1051): NCMAP KLRB1 MLXIP HSP90AA1 HOXD8 SERTM1 DPYSL4 EHD1 HNRNPA2B1 SKI PTPRN WIPF2 JAZF1 CENPM CABP7 MDC1 RIPK4 UBE2Z FNBP1 NCOR2 CBFA2T3 BAIAP2 KCNK3 PDIA4 NSD2 MKX ABCC4 BMF NOTCH3 FLYWCH1 TMC8 ASPSCR1 KIFC3 SGIP1 DAGLB TM4SF19 ALDH1L1 NFKBIE MAD2L1BP CLASP2 CHCT1 BAHCC1 PDE3A IL6R ACTB XXYLT1 DRD5 PEAR1 SCFD2 SYN2 PITPNM2 GFOD1 LEPROTL1 SLAMF1 STING1 RBM24 IRF5 GSX1 AAK1 RFX5 RSPO4 KDM2B CABCOCO1 SMARCD2 EMP3 FOXB2 TM6SF1 NT5C1A BCL11A CD82 PMEPA1 RGS12 TPST2 B4GALT5 GDF6 GRM6 FOXI2 RILPL1 ARRDC2 CDH23 SOX21 CDK20 PDE4B CARMIL1 NR2C2 PACC1 LAT HIC1 KLRD1 TANC1 DCANP1 WT1 FBLN7 PTPRJ RBM47 CNTNAP5 PLXND1 ARHGEF3 PPP1R18 ANKRD46 NTM SLC1A2 MYO1C UNC5A ZNF677 CD79B NCAPG2 MAD1L1 TP73 NR2F2 RRBP1 NOTCH1 SLC23A2 RCAN3 NSMF DSC3 LTA C1orf159 PAQR9 JAM3 PUM1 TAGLN3 PLIN3 DOCK9 TAF4 TEAD4 SH3BP5 FGF14 AGO2 DGKA CNIH3 HOXD1 SLC27A3 DNAH9 TLE1 MOV10 PLEC OPRK1 COL11A2 RORA GGT1 SLC35F2 CDH4 SMAD3 DNAJA2 LTC4S ATXN7L1 MAN2A2 TAB1 COL5A1 IQCN DEDD2 CD63 SLC6A2 KAZALD1 SH3TC1 PVR STOML1 MLC1 RHBDF2 PRX CHRNA6 ARMC2 ZIC1 PSEN2 PODN KCNK17 SIX2 PLIN1 SLFN12L AGAP1 NOP14 ARL3 PAX1 CX3CL1 STK10 RYR3 TMEM229A DGKZ CLCN7 RASA3 FN3K CTSL BATF MIB2 HLX TATDN2 RBM38 PRF1 ARHGEF10 SYBU BARHL2 USP47 ADCY9 TENM4 NKX2-1 TBC1D2B IRX6 PSMB8 WDTC1 LEPR PLEKHG5 PALD1 ASXL1 SH3BP2 GAS7 GIMAP1 UBA3 B3GALT4 OLIG1 KIR2DL4 SYT15 PLEKHG3 EDARADD DUSP26 PLOD1 PHF1 CDC42BPB JADE2 ZC3H3 POU2F1 PACSIN2 ABI3 LSP1 PTGDR OSCAR MFHAS1 MS4A1 EVX2 D2HGDH KIAA0319L RASGRP1 RALGAPA2 AMACR CD4 RTN4RL1 DLC1 PIGV GRP ANKRD23 FOXD3 CA10 TRABD CASKIN1 SLC15A1 ZC3H12A ARHGAP44 HOXC11 NFATC1 PCIF1 DLGAP4 TRAF5 MTMR7 ARID3B SPEG TRERF1 ZBED5 HMGA1 SLAMF8 IKBKB PREX2 IRF8 SYDE1 KIF1C LYNX1 MYOM2 MACF1 CDS2 SORCS1 CTSZ TREML2 AGBL4 CCL22 KLHL26 NTSR2 DACT2 PRPF8 WDR81 AKT1 BCAT1 SNAP25 OXNAD1 SLC22A3 INPP5A LDB3 PRKDC TTLL10 TMEM79 DMRTA2 CABLES1 ZC3H14 WNK2 FRMD4A STK32A SIPA1L2 PCDH7 KCTD17 NR1H3 HGD MOCS1 RFX2 KCNN3 TUB PLCB1 CORO7 TNRC6B ANKRD55 SLC38A10 CLEC14A MAP2K5 MYL4 PARP1 HTR1A NAPSA IRF1 GPR55 MED12L PTH2R DST NKX2-6 CISH BABAM2 CYB5R3 DAZAP1 RAB37 TBC1D4 PXDN MMD2 TRIM69 PRDM14 TOP1MT EEIG1 CCL18 ALDOA ZC3H7A CHD2 ADGRA1 UBR4 GLRB KRT5 CHRNA4 NKG7 SYNJ2 PLEKHA2 ZAP70 SOX14 RARA RNF220 NHERF2 BCAS4 SPTB SEMA7A FASLG EGFL7 SOX1 SLAIN1 TRAPPC9 TGFB2 MYOD1 MATK PITPNM1 TAFA5 ZC3H12D MYO9B HSD17B8 LIN7A MAST3 NMUR1 AHRR BCKDK GIMAP5 CRTC1 ADRA1D SLC66A1 ZFYVE28 ADD3 RPTOR SORL1 SARDH HS3ST3B1 GPIHBP1 LRP3 NOSIP GNA12 PLA1A ASCL2 DTNB CX3CR1 SMG6 VSX1 ACACA ISL1 SERPINF2 COTL1 BCL11B SVIL ARHGAP27 RRM2 PCGF3 UNC119B TMEM71 MSX2 CHCHD10 SLC7A4 USP10 NHLRC4 RAD51B RGL2 GHR SMO SLC2A9 TMEM132C GSE1 SLC6A6 CD302 TMEM51 PASK EFS LYRM7 KITLG NTRK3 VARS1 ZMYND10 LIMK2 PPP1R15A ACSF3 SNAPC4 TTLL8 ENTPD4 PHACTR3 SIT1 PRKCA EPHA6 KIF21B IKBKE PRKAR1B CLEC17A HPS4 PABPC4 PDGFC TTC39C SLC4A4 NKX6-1 SH3GL3 CRCT1 COASY CLDND2 DOK2 NTSR1 RAI1 SYNDIG1 NXPH1 IKZF1 FAAP20 SLFN13 TNRC18 TTC19 HLA-DMA DNAJB13 CDKN1A PLEKHG6 APOL3 LATS2 CIB1 ABTB2 BRCA2 SP8 WDSUB1 RREB1 ADSL IRX3 PYGM ATXN1 PKP1 TSPAN4 RNF44 CCDC33 LRAT IGF2BP3 ZBTB16 CRBN GPR39 MGP SHH TLE2 COMMD10 NPAS2 CNR2 MAP3K14 ZNF581 MMP11 NRXN3 GUCY1A1 TBX1 TGFBI EDNRB ANKRD33B DAXX TAFA2 NRROS MAP1LC3B2 DCTN2 SYNGR2 LHFPL2 TMEM132D NAA16 CIDEA PRDM11 PPP2R2B TIAL1 SIM2 KLF5 ANKS1A GALR1 ZNF771 RAB3GAP1 CD53 SPATS1 ZNF217 CD83 SYNM CHODL BRF1 ZBTB32 KIAA1614 TCTN3 UMODL1 KCNA6 LPCAT1 DBX2 JCAD H2BC11 FAM193A UNC119 LINGO3 B2M BNIP3 SSTR1 ITGB3 RBFOX1 CAMKK2 SDF4 GRIA4 SYT10 GTF3C1 CUEDC1 SPIDR IFIT3 ME3 UXS1 STAT3 CD8A KCNAB3 HPCAL1 MKNK2 PAX5 SP7 KIAA0513 FFAR4 TMEM94 LRRC32 PIEZO1 PRKAR2A KDM4A HIVEP3 AMPD3 LDLRAD4 NUDCD3 KDM4B ANKRD16 ZIC2 ZNRF3 TSHR CCKBR SHMT2 MYBPC3 MAFG BCAR3 MAPK8IP3 ADCYAP1 LASP1 SPOCK2 MFGE8 PVALB REM2 ZCCHC14 ARID5B IL2RA B4GALT3 TAFA4 FEZF1 ELOA NAV2 RPS6KA2 GPX3 RAB3GAP2 RUBCN PMP22 POP4 CA5A COL23A1 DTNBP1 SMOC2 PLEKHB1 ECRG4 SMAD7 TYROBP CD1C ZDHHC7 WRAP73 SLC18A2 ABR KANK4 SEMA4B CAB39L NOD2 CXCR5 GREB1L RUBCNL KIF3B CARNS1 TMEM220 SP140 CEBPE CRTAC1 CDC5L PYROXD2 STK39 NEK8 NWD2 GABRG3 CYTIP DGKQ HMX3 APOL6 CHST8 ACSS3 GATA3 AKAP13 ELOF1 BORCS6 PTK6 TLX3 SPN RERE ZNF516 LHX5 NINJ2 CPNE8 SYNCRIP ACADL ADAP1 KCTD10 MIA2 GRAMD1A ST6GAL2 MXI1 CHST15 ST6GALNAC6 ACSL1 R3HCC1L GBX2 UNC79 TSHZ2 C8orf48 DKK3 SLCO3A1 TBCD LRP5 DCP1A FYN ZSCAN1 FCER1G MLXIPL KCNQ1 CD79A SYNGAP1 STK32B XYLT1 TACC1 MAPK3 PTPRN2 SPSB4 RAN NCEH1 TBC1D10A MAN1C1 PPM1F B3GAT1 LIM2 TIAM1 CRIM1 ITGAM CFAP100 ASB1 PLEK CIMAP2 TAP1 MOB3A DGKI GDNF CST7 CUX1 JAG2 EVL IRX4 FTO PRKAG2 PEX10 INPP4A CACNG8 MEOX1 CACNA2D4 NLK PCSK2 GPR68 CUTA CHRM2 STK24 SIGLEC15 GNLY CBX4 RUNX3 AP1S1 OTULIN ZFPM1 PTAFR SSRP1 LRRC47 MEF2D NID2 CLEC9A LOC728743 JAML PCDH8 PAX6 ZNF454 VOPP1 IFT140 CD55 SULT1C4 LVRN NALCN PRICKLE2 AGAP3 SP5 DGKD VAX1 RNASEH2B TBX15 ZNF74 PACS2 GFRA2 EDN3 GPR25 CHI3L1 NFKBIA ATP4B TMEM14B LIME1 BCR MYO10 PPP2R5C AKAP11 ASIC2 FAM184B BNC1 RECQL4 MFNG ACOT7 TAMALIN DENND1B KCNJ5 TVP23A TNFRSF13B ZNF641 AUTS2 MDN1 QRFPR CLPTM1L HLA-B FGF22 ARC UBE2I CDV3 ADHFE1 CTNNB1 FBRS ARID3A RPAP3 PHYHIP SMARCA2 CCDC167 ZGLP1 C16orf89 ITPR1 GRAMD2B SOX13 DUSP23 TUBB ARHGEF4 SH3PXD2A ITGAE DOCK10 CSF1R GALNT2 NGF ADGRG5 FZD10 CD44 TBX21 MGAT3 CALN1 APBA2 ATP8B2 DOK6 WNT2 PHKB DUSP2 CTRB2 VAMP2 FOXC2 ACAA2 RARG PNMA1 TNFRSF8 CCDC88C LSM7 AVIL PLD1 NFE2L3 PARVG IRX5 SALL1 TFAP2A FBXO31 TNFRSF25 ABCB9 RAX SUOX IPCEF1 TRAF4 ADGRE3 THBD UBALD1 RASSF5 CLEC1A HOXA9 RET SCARA5 ZCCHC8 TUSC3 ITGB1BP1 TNFRSF10D LRRK1 PHF21B TTC38 ADAMTS12 CDCP1 CD300A VENTX RGS1 LRRN2 SLC20A2 GBE1 PIGT CIB3 GRB7 PTF1A HNRNPF SPI1 PRKG2 USP7 FLT1 SKOR1 ZIC5 PLXDC2 ARHGEF17 TLE3 CELF1 EBF2 NKX3-2 RBP7 MATN2 SSH1 BMP7 ATXN2 TBX20 S100B KSR1 HOXD4 NSMCE1 CHLSN MTNR1A TAF1B KL ELMO1 GRIK3 MYLK MALL MYCBPAP ZBTB25 LITAF UNC5D TGFBR2 CALCR CRMP1 LPIN2 RAC1 ADSS1 HTR4 CTBP1 PSORS1C1 ECE1 IL16 HTT ARSG PLA2R1 ESYT3 PDE9A BRD2 ABTB3 GPR65 ANKRD11 FERMT2 RPS6KA4 IL10RA ITGAL SMAP1 SDCBP2 ZFPM2 SPATA31H1 FAM20C SLC9A3 NFKBIZ TRAF1 MYO3B ELOVL6 IFITM1 PRSS23 SLC43A2 VAV2 INSC P2RX1 LIPG LRPAP1 HAND1 SCGB3A1 SASH1 SLC15A4 HEXD FOXE1 PIK3IP1 THADA EPB41 ARRDC4 LARP4B UBALD2 DCC LRATD1 SFRP1 TBC1D5 PLEKHF1 ACLY P4HB ALPI PRMT8 FES ICAM3 TINAGL1 GRHL2 TBKBP1 DNMT3B TRIL IL32 DDR1 CUX2 TIRAP FOXN3 ADAMTS16 C10orf53 TNF PARVA MINDY1 FYTTD1 FBXL14 HTR1B SAMD8 METRNL FAM163A ZNF536 CCDC9B LOXL3 GATA6 SMAD2 KLC1 TRIO PLPPR3 MYT1L MAP4K4 SLC2A1 GJB6 PLPPR5 NAV1 GAS2L1 KRT18 TNIP2 IGDCC3 ITGB2 FRYL GPRC5C IL18RAP MGAT4B EBF3 EFNA5 TAF12 CHSY1 HIVEP1 TMEM131L RHBDL3 RANBP17 EN1 ACSL6 EGFLAM ZNF512B LGI2 LHX1 CSNK1D GRB10 VPS37B ITIH1 NPTX2 LHPP CLNK FREM2 AP1M1 TNNT3 SAYSD1 ASB2 S100A9 PPP1R9B DAPP1 FGR SLC30A2 ADAMTS14 PPP1R1A HDAC4 TBPL1 CHD9 PKM SFRP4
